Paper: PMC4373102
Gene lists read by software from the paper's tables and supplementary files (Rummagene). Names were converted to human gene symbols, whatever the organism studied; row order is not kept.

Column: 13073_2015_144_MOESM8_ESM.xlsx-Anterior_vs_Posterior-Unnamed_1
Genes (66): PANK1, HIBCH, CCNDBP1, TRAK1, CMSS1, PRXL2A, GALNT6, SMCO4, NIN, DNAJC15, SLIT3, PDE4D, SLC26A5, RIC3, UGT1A1, SLC14A1, HOXB3, CAV1, USP1, VWA8, TRIM74, AHR, BTG2, CD81, ZNF671, TBC1D2B, ZNF423, ERMAP, CDKN2B, TMPRSS4, ITM2B, TUBB6, MOGAT2, SPINK4, FZD3, HOXB2, DPH5, AP3M1, HOXB8, TRIP13, HOXA5, HOPX, HOXB5, ANO4, B3GALNT1, NFU1, HOXB7, RNF214, HOXA11, HOXA9, VAX2, GPRC5C, HOXA1, HOXD4, ID2, ANO6, ZNF385A, MAPK4, DUOX1, CDKN2A, KRT7, SMAD3, HOXB4, ZFHX3, SPAG17, MAP7

Column: 13073_2015_144_MOESM8_ESM.xlsx-Pan_vs_Posterior-Unnamed_1
Genes (81): NIN, PKIB, HOXB5, CCNDBP1, LHX2, SLFN13, ELF1, TMEM154, CMSS1, HNMT, PARVA, ZBTB4, NMRK1, TRIP13, B3GALNT1, EPHA2, CASP8, MOGAT2, WNT5A, PRXL2A, KLHDC3, TSPYL1, HOXB2, FABP5, TMEM51, ALOX15, SMCO4, SOX15, DUOXA1, NAV2, CAST, SLIT3, MCM7, KRT20, HOXA1, SMAD3, TARS3, ITM2B, BTF3, SRGAP3, HOXB4, MT1G, TPT1, VWA8, PHF23, CDKN2A, ERMAP, SLC14A1, LHX4, TMPRSS4, HOXB3, KRT13, ZNF662, HSD11B2, FBN2, CYP24A1, MAP7, SORL1, SST, S100A2, UGT1A1, HIBCH, HMG20A, HOXB8, RNF149, USP4, GPRC5C, RIC3, ITPR1, ANAPC4, TBC1D2B, MAPDA, BMERB1, GRM8, UGT1A7, ID3, CDCA3, ZNF671, TRIP12, ZNF385A, DEAF1
